Source: Rummagene, which extracts columns of genes from supplementary tables. Genes are given as human symbols even where the study used another organism, and not in the table's order.

Genes (1142): A2ML1, AAMDC, ABLIM1, ABRACL, ACKR1, ACTA2, ACTB, ACTG1, ACTN1, ADIPOR1, ADIRF, ADM, ADRB2, ADRM1, AGTRAP, AHCY, AK2, AKAP9, AKR1A1, AKR1B10, ALDH7A1, ALDOA, ALKBH7, AMD1, ANAPC11, ANGPTL4, ANKRD12, ANP32B, ANXA8, AP2M1, AP2S1, APOC1, APOD, APOE, APP, APRT, AQP3, ARF5, ARF6, ARHGDIA, ARHGDIB, ARID4B, ARID5B, ARL4A, ARL6IP1, ARLN, ARPC1A, ARPC2, ARPC3, ARPC5L, ASS1, ATF4, ATG101, ATOX1, ATP5F1B, ATP5F1C, ATP5F1D, ATP5MC1, ATP5MC2, ATP5MC3, ATP5ME, ATP5PB, ATP5PD, ATP5PF, ATP5PO, ATP6V0C, ATP6V1F, ATP6V1G1, AUP1, AURKAIP1, AVPI1, AZGP1, BAG1, BANF1, BAX, BAZ1A, BBC3, BBLN, BBX, BCAP31, BCL3, BDKRB1, BGN, BHLHE40, BLOC1S1, BOLA3, BRD2, BRI3, BRK1, BSG, BTG1, BTG3, C11orf96, C12orf75, C14orf119, C19orf33, C19orf53, C1QBP, CA12, CALM1, CALM2, CALML3, CALML5, CAMLG, CANX, CAPN1, CAPZB, CARHSP1, CASP7, CBLC, CBR1, CCDC124, CCDC186, CCDC85B, CCL20, CCL27, CCN1, CCN2, CCNB1, CCND1, CCNL1, CCT6A, CCZ1, CD151, CD24, CD47, CD63, CD74, CD82, CD99, CDC20, CDC25B, CDC37, CDC42, CDC42EP1, CDCP1, CDH3, CDK1, CDK2AP2, CDK4, CDKN1A, CEBPB, CENPW, CERS3, CFD, CFL1, CHCHD10, CHCHD2, CHCHD5, CHD1, CHMP1B, CHMP3, CHMP4A, CHP2, CHURC1, CIAO2A, CIAO2B, CIB1, CIRBP, CISD3, CKAP4, CKB, CKS2, CLCA2, CLEC2B, CLK1, CLN8, CLPP, CLTA, CLTB, CLU, CNBP, CNFN, CNIH1, CNIH4, CNN2, COA3, COA4, COCH, COL17A1, COL1A1, COL1A2, COL6A1, COL6A2, COMMD3, COMMD4, COMMD6, COMT, COMTD1, COQ4, COTL1, COX4I1, COX5A, COX5B, COX6A1, COX6B1, COX8A, COXFA4, CPE, CRABP2, CREBRF, CREM, CRIP1, CRIP2, CRK, CRTAP, CRYAB, CSNK2B, CST3, CSTB, CTSB, CTSC, CTSD, CTSL, CXADR, CXCL16, CYB5R2, CYB5R3, CYC1, CYCS, CYLD, CYSTM1, DAZAP2, DBI, DCD, DCN, DCUN1D5, DDAH2, DDIT4, DDOST, DDX39A, DDX3X, DDX5, DEFB1, DENND2B, DHRS4, DMKN, DNAJA1, DNAJB1, DNAJB4, DNAJB6, DNAJB9, DNAJC15, DNMT1, DONSON, DPM1, DSC2, DSC3, DSG3, DSP, DST, DSTN, DTYMK, DUSP23, DUT, DYNC1I2, DYNLT1, EBNA1BP2, ECH1, EEF1B2, EEF1E1, EFNA3, EFNB2, EGLN2, EGR1, EHF, EIF1, EIF1AX, EIF1B, EIF3E, EIF3F, EIF3J, EIF3K, EIF4A1, EIF4A2, EIF4A3, EIF4EBP1, EIF4G1, EIF4H, EIF5, EIF5A, EIF5B, ELOVL1, EMC4, EMC6, EMD, EMP1, EMP3, ENO1, ENSA, EPHX3, EPN1, ERAP2, ERF, ERH, ERRFI1, ETHE1, EWSR1, EXPH5, F12, FAAP20, FABP5, FAM133B, FAM162A, FAM174C, FAU, FBXL3, FBXW7, FDFT1, FDPS, FERMT1, FGFBP1, FGFR3, FIS1, FLOT2, FOS, FRMD4B, FSCN1, FTH1, FTL, FUS, FXYD5, G0S2, GABARAP, GABARAPL2, GADD45A, GADD45B, GADD45GIP1, GALNT6, GAPDH, GBP1, GEM, GFUS, GGCT, GGNBP2, GJB2, GJB3, GJB5, GJB6, GLTP, GLUL, GM2A, GNA15, GNAI1, GNB2, GNG11, GNG5, GNL3, GOLGA4, GOT2, GPBP1, GPI, GPNMB, GPR15LG, GPS1, GPX1, GPX2, GPX4, GRHL3, GRINA, GRN, GSN, GSTM1, GSTO1, GSTP1, GTF3C6, H1-2, H1-3, H1-4, H1-5, H2AJ, H2AX, HADH, HAS3, HBEGF, HBP1, HERPUD1, HES1, HES4, HEXIM1, HILPDA, HINT1, HLA-A, HLA-B, HLA-C, HLA-DPA1, HLA-DPB1, HLA-DQB1, HLA-DRA, HLA-DRB1, HM13, HMGA1, HMGB1, HMGB3, HMGN2, HMGN4, HMOX2, HNRNPA1L2, HNRNPDL, HNRNPF, HNRNPH1, HNRNPH2, HNRNPH3, HR, HSBP1, HSD17B10, HSP90AA1, HSP90AB1, HSPA2, HSPA4, HSPA5, HSPA8, HSPBP1, ID1, ID2, ID3, ID4, IDH2, IER2, IER3, IER3IP1, IFI16, IFI27, IFI6, IFITM1, IFITM2, IFITM3, IFNGR2, IFRD1, IGFBP3, IGFBP5, IGFBP7, IGFL1, IL1R2, IL1RN, IL20, IL33, IL36G, IL6, IMPA2, INPP1, INTS6, IRF2BP2, IRX2, ISOC2, ITGA6, ITGB1, ITGB4, ITM2B, IVL, JMJD6, JOSD2, JUN, JUND, JUP, KDELR1, KIAA1217, KLC3, KLF3, KLF4, KLF6, KLHL21, KLK10, KLK11, KLK5, KLK8, KMT2E, KPNA2, KRT1, KRT10, KRT14, KRT15, KRT16, KRT17, KRT18, KRT2, KRT5, KRT6A, KRT6B, KRT6C, KRTCAP2, KTN1, KXD1, LAD1, LAMA3, LAMTOR1, LAMTOR2, LAMTOR4, LAPTM4A, LDHA, LDHB, LGALS1, LGALS3, LGALS3BP, LGALS7, LGALS7B, LMAN2, LMNB1, LMO4, LRRC59, LSM2, LSM4, LSM7, LTAP1, LTB4R2, LTBR, LTF, LUC7L3, LUZP1, LY6D, LY6E, LYPLA1, LYPLA2, MACROH2A1, MAFF, MAFG, MAFK, MALL, MAP1B, MAP1LC3B, MAP2K3, MAP3K8, MAPK13, MARCKS, MARCKSL1, MBIP, MCM5, MCUB, MDFI, MDH2, MEA1, METTL26, MGP, MGST3, MICOS10, MICOS13, MID1IP1, MIDN, MIEN1, MIF, MKI67, MLF2, MLXIP, MMADHC, MMP28, MOB4, MOXD1, MPC2, MPHOSPH6, MPZL2, MRPL11, MRPL14, MRPL15, MRPL16, MRPL17, MRPL20, MRPL21, MRPL23, MRPL27, MRPL3, MRPL34, MRPL37, MRPL4, MRPL41, MRPL51, MRPL52, MRPL54, MRPL57, MRPS12, MRPS15, MRPS16, MRPS21, MRPS25, MRPS34, MRPS7, MT-ATP6, MT-ATP8, MT-CO1, MT-CO2, MT-CYB, MT-ND1, MT-ND2, MT-ND3, MT-ND4, MT-ND4L, MT-ND5, MT-ND6, MT1A, MT1E, MT1G, MT1X, MT2A, MTCH2, MTLN, MTSS1, MUCL1, MX1, MYC, MYH9, MYL12B, MYL9, MYLIP, MYO1B, MYO1E, MZT2B, NACA2, NAP1L1, NAPA, NAXE, NBEAL1, NBL1, NCOA7, NDE1, NDRG1, NDRG2, NDUFA11, NDUFA13, NDUFA6, NDUFA9, NDUFAB1, NDUFB1, NDUFB10, NDUFB11, NDUFB2, NDUFB6, NDUFB7, NDUFB8, NDUFB9, NDUFC2, NDUFS3, NDUFS5, NDUFS6, NDUFS7, NDUFS8, NDUFV1, NDUFV2, NEDD4L, NFATC3, NFE2L2, NFIB, NFKBIA, NFKBIZ, NGRN, NHP2, NHSL2, NME1, NME2, NMI, NOP10, NOP53, NR4A2, NRG1, NRP2, NSG1, NT5C, NUDT1, NUDT5, NUDT8, NUPR1, NUTF2, NXF1, OAS1, OAS3, OAT, OAZ2, ODC1, OLA1, OSER1, OSTC, OTUB1, OVCA2, OXA1L, P4HB, PABPC1, PAFAH1B3, PALLD, PARK7, PARP9, PCBP1, PCBP2, PDAP1, PDCD4, PDCD5, PDCD6, PDIA6, PDLIM1, PDZK1IP1, PFDN5, PFN1, PGAM1, PGD, PGK1, PGLS, PHB1, PHB2, PHF23, PHF5A, PHLDA1, PHLDA2, PI3, PIP, PKM, PKMYT1, PKP1, PKP3, PLAT, PLAU, PLAUR, PLBD1, PLEC, PLEK2, PLP2, PLSCR1, PMF1, PML, PNISR, PNN, PNP, POLB, POLD2, POLDIP2, POLR1G, POLR2E, POLR2J, POMP, POSTN, PPDPF, PPIA, PPIB, PPIC, PPIF, PPIH, PPM1G, PPP1CA, PPP1CB, PPP1R14C, PPP2CA, PPP2R1A, PPP4C, PRDX2, PRDX3, PRDX5, PRKDC, PRPF38B, PRPF8, PRR13, PRRC2C, PRRG4, PRSS3, PSMA1, PSMA2, PSMA5, PSMA6, PSMA7, PSMB1, PSMB10, PSMB2, PSMB3, PSMB5, PSMB6, PSMB8, PSMB9, PSMC3, PSMD1, PSMD6, PSMD7, PSME1, PSME2, PSME3, PSMF1, PSMG2, PTGDS, PTGES3, PTOV1, PTP4A2, PYCARD, R3HDM4, RAB11B, RAB1A, RAB1B, RAB24, RAB25, RAB38, RAB5C, RAB5IF, RABAC1, RAC1, RAD23A, RALY, RAN, RANBP1, RANGAP1, RAP1B, RAPGEFL1, RBM14, RBM17, RBM3, RBM39, RBM7, RBPJ, REL, RER1, RGS14, RGS16, RGS2, RHCG, RHOA, RHOC, RHOD, RHOG, RHOV, RND3, RNF126, RNF149, RNF187, RNF7, RORA, RPA3, RPL10A, RPL12, RPL13A, RPL15, RPL17, RPL21, RPL22, RPL22L1, RPL23, RPL23A, RPL26, RPL27, RPL27A, RPL28, RPL3, RPL31, RPL34, RPL35, RPL35A, RPL36, RPL36A, RPL37, RPL37A, RPL38, RPL39, RPL4, RPL41, RPL5, RPL6, RPL7, RPL9, RPLP0, RPLP1, RPLP2, RPN1, RPS10, RPS11, RPS14, RPS15, RPS15A, RPS17, RPS18, RPS19, RPS2, RPS20, RPS21, RPS25, RPS27, RPS27A, RPS28, RPS29, RPS3A, RPS4X, RPS4Y1, RPS6, RPS9, RRAGC, RRM2, RSL1D1, RSL24D1, RSRC2, RSRP1, RTF1, RTL8A, RTL8C, RTN3, RTN4, RUVBL2, RYBP, S100A10, S100A11, S100A14, S100A16, S100A2, S100A4, S100A6, S100A7, S100A7A, S100A8, S100A9, SAP18, SAT1, SBDS, SBNO1, SBSN, SCAND1, SCGB1D2, SCGB2A2, SCML1, SDC1, SDHC, SEC13, SEC61B, SEC62, SELENOH, SELENOK, SELENOM, SELENOP, SELENOS, SELENOW, SEPHS2, SERF2, SERINC2, SERPINB1, SERPINB13, SERPINB2, SERPINB3, SERPINB4, SERPINB7, SERPINE1, SF3A2, SF3B2, SF3B4, SF3B5, SFN, SH3BGRL3, SH3BP1, SHISA5, SHMT2, SIGMAR1, SIVA1, SKP1, SLC1A5, SLC25A1, SLC25A39, SLC25A5, SLC25A6, SLC2A1, SLC2A3, SLC38A2, SLC39A6, SLC3A2, SLPI, SMARCB1, SNAI2, SNRPA, SNRPC, SNRPD1, SNRPD2, SNRPD3, SNRPE, SNX5, SOCS1, SOD1, SOD2, SOD3, SON, SOX15, SOX4, SPAG9, SPARCL1, SPINK5, SPINT2, SPRR1A, SPRR1B, SPRR2A, SPRR2D, SPRR2E, SPTSSA, SQLE, SQSTM1, SRA1, SRD5A1, SRM, SRP19, SRSF7, SSBP1, SSNA1, SSR4, SSRP1, ST13, STAT1, STOML2, STX11, SUB1, SUCLG1, SULT2B1, SUMO2, SYF2, SYNGR2, TAF15, TAF7, TAGLN, TAGLN2, TALDO1, TAP1, TAPBP, TARDBP, TCN1, TENT5B, TERF2IP, TGFBI, THBD, THOC3, THRAP3, TICAM1, TIMM13, TIMM17A, TIMM23, TIMM8B, TIMP1, TIMP3, TINCR, TIPARP, TIPIN, TK1, TKT, TLE1, TLE4, TM4SF1, TMBIM1, TMBIM4, TMED10, TMED9, TMEM134, TMEM147, TMEM160, TMEM208, TMEM45A, TMEM54, TMEM79, TMOD3, TMSB10, TMSB4X, TNF, TNFAIP3, TNFAIP8, TNFRSF12A, TNFRSF18, TNFSF10, TNS4, TOB1, TOB2, TOLLIP, TOMM22, TOMM40, TOMM5, TOMM7, TOPORS, TOR1AIP2, TP63, TPBG, TPI1, TPM2, TPM3, TPM4, TPT1, TRA2A, TRA2B, TRAF7, TRAP1, TRAPPC1, TRIM29, TRIM47, TRIM7, TSC22D1, TSC22D2, TSC22D3, TSHZ2, TSPO, TUBA1A, TUBA4A, TUBB, TUBB2A, TUBB6, TUBG1, TUFM, TWF1, TXN2, TXNDC17, TYMP, TYMS, U2AF1, UBB, UBC, UBE2C, UBE2D2, UBE2I, UBE2L3, UBE2L6, UBE2R2, UBL3, UBR4, UCHL3, UPF2, UQCR10, UQCRB, UQCRC1, UQCRFS1, VAMP2, VCP, VDAC1, VIM, VKORC1, VPS25, VSNL1, WDR1, WDR18, WDR83OS, WEE1, WFDC5, XAF1, XBP1, YARS1, YIF1A, YIF1B, YWHAB, YWHAQ, YWHAZ, ZC3H12A, ZFP36, ZFP36L1, ZFP36L2, ZNF331, ZNF385A, ZNF593, ZNF622, ZNF703, ZNF750, ZNF90, ZNG1A, ZNG1E, ZNRD2, ZYX
Column: NIHMS1546021-supplement-SourceData_ExtDat_Fig1.xlsx-ED_Fig_1d_DEG_Keratinocyte-Differentially_expressed_genes_DEGs_in_all_keratinocyte_clusters_vs_HVs

Genes (1186): A2M, ABHD17B, ACAP2, ACTA2, ACTB, ACTG1, ACTN1, ACTN4, ACTR3, ADAMTS1, ADAMTS2, ADH5, ADIRF, ADISSP, ADRA2A, AHCY, AHDC1, AHNAK, AK3, AKAP1, AKAP8L, AKR7A2, ALDOA, ALKBH5, ALKBH7, ALOX5AP, AMD1, ANAPC11, ANKRD12, ANP32B, ANP32E, ANXA11, ANXA2, ANXA5, ANXA6, AP2A1, AP2M1, AP2S1, APOE, APRT, ARF1, ARF5, ARF6, ARHGAP1, ARHGAP29, ARHGDIA, ARHGDIB, ARID4B, ARID5A, ARID5B, ARL2BP, ARL4D, ARL5B, ARL6IP1, ARL6IP5, ARLN, ARMCX1, ARPC1A, ARPC2, ARPC3, ARPC5, ARRDC3, ASAH1, ASS1, ATF3, ATF4, ATOX1, ATP1A1, ATP1B3, ATP2B4, ATP5F1C, ATP5F1D, ATP5MC1, ATP5MC2, ATP5MC3, ATP5ME, ATP5MF, ATP5PB, ATP5PD, ATP5PF, ATP5PO, ATP6V0C, ATP6V0E1, ATP6V1F, ATP6V1G1, ATRAID, ATXN10, AUP1, AURKAIP1, AVPR1A, AXL, B2M, B3GNT2, BACE2, BANF1, BANP, BAX, BAZ1A, BBLN, BCAR1, BCAS2, BCL6, BGN, BIRC3, BMP1, BOLA3, BRD10, BRD2, BRK1, BSG, BTG1, BTG2, C11orf96, C19orf53, C1QBP, C1QTNF1, C1S, CA4, CACNA1G, CALD1, CALM1, CALM3, CALR, CALU, CAP1, CAPN2, CAPNS1, CAPRIN1, CAPZB, CARD19, CAV1, CAV2, CAVIN1, CAVIN3, CBR1, CBX6, CCDC102B, CCDC124, CCDC3, CCDC50, CCL13, CCL19, CCN2, CCNL1, CD151, CD163L1, CD248, CD3E, CD4, CD44, CD52, CD55, CD59, CD81, CD82, CD99, CDC42, CDC42EP1, CDH13, CDIPT, CDK4, CDKN1A, CDKN1C, CEBPB, CEBPD, CEBPZ, CERCAM, CFL1, CFL2, CHCHD10, CHCHD2, CHCHD5, CHD1, CHMP2A, CHN1, CIAO2A, CIAO2B, CIB1, CIMAP1B, CIRBP, CISD3, CKAP4, CKS2, CLDND1, CLEC11A, CLEC3B, CLIC1, CLK1, CLMN, CLTA, CLTB, CLTC, CNIH1, CNIH4, CNN2, CNN3, CNPY2, COA3, COA4, COCH, COL12A1, COL14A1, COL1A1, COL1A2, COL3A1, COL4A1, COL4A2, COL5A2, COL5A3, COL6A1, COL6A2, COL6A3, COMMD4, COMMD7, COMT, COQ4, CORO1A, COTL1, COX4I1, COX4I2, COX5A, COX5B, COX6A1, COX6B1, COX7A1, COX8A, COXFA4, COXFA4L2, CPE, CPQ, CRABP2, CREM, CRIP1, CRIP2, CRISPLD2, CRTAP, CRY2, CSKMT, CSNK1D, CSNK2B, CSRNP1, CSRP1, CST3, CSTB, CTH, CTSA, CTSB, CTSC, CTSD, CTSH, CTSK, CXCL12, CYB5R3, CYBA, CYC1, CYCS, CYP7B1, CYSTM1, DAD1, DAP, DAZAP2, DBI, DCD, DCTN2, DDIT3, DDIT4, DDIT4L, DDOST, DDX21, DDX3X, DDX5, DECR1, DGUOK, DHRS4, DKK3, DMAC2L, DMKN, DNAJA1, DNAJB1, DNAJB9, DNAJC15, DNAJC27, DNPH1, DNTTIP2, DONSON, DPP7, DRAP1, DSP, DUSP1, DUSP23, DUT, DYNC1I2, DYNLRB1, DYNLT1, EBF1, EDF1, EDNRA, EFEMP2, EFHD1, EFNA1, EGFL6, EHD1, EHD2, EID1, EIF1, EIF1AX, EIF1B, EIF3E, EIF3F, EIF3J, EIF3K, EIF4A1, EIF4A2, EIF4A3, EIF4E2, EIF4EBP1, EIF5, EIF5B, ELOB, ELOVL1, EMC4, EMP3, ENDOD1, ENG, ENO1, EPHX1, EPN1, ERF, ERH, ERI3, ESAM, ESYT2, EWSR1, F2R, FAAP20, FABP5, FADS2, FADS3, FAM114A1, FAM133B, FAM241A, FAM50A, FAM89B, FAS, FAT1, FAU, FBLN2, FBXW5, FDPS, FEZ2, FGFBP1, FGFR1, FHL1, FHL2, FHL3, FIBP, FILIP1L, FIS1, FKBP10, FKBP1A, FKBP4, FKBP8, FLNA, FLOT1, FMO3, FMOD, FN1, FOSB, FOSL2, FOXC2, FOXO3, FRZB, FSTL1, FTL, FUNDC2, FUS, FXYD5, FYB1, FYRD1, GABARAP, GABARAPL1, GABARAPL2, GADD45A, GADD45B, GADD45G, GADD45GIP1, GAMT, GAPDH, GAS6, GBP1, GDI2, GEM, GET3, GFOD1, GGT5, GJB2, GLA, GLUD1, GLUL, GMFG, GNB2, GNG10, GNG5, GNL3, GNPTG, GOLPH3, GORASP2, GPBP1, GPC3, GPI, GPR176, GPRC5A, GPSM3, GPX1, GPX3, GRHPR, GRINA, GRN, GRPEL1, GRSF1, GSN, GSPT1, GSTK1, GSTM1, GSTP1, GTF2A2, GTF3C6, GUCY1B1, GYPC, H2AJ, H2AZ1, H3-3B, HAPSTR1, HBP1, HCFC1R1, HDAC5, HDLBP, HERPUD1, HES1, HES4, HES7, HEXIM1, HIGD2A, HILPDA, HINT1, HLA-A, HLA-B, HLA-C, HLA-DRB5, HLA-F, HM13, HMGN1, HMGN2, HMGN3, HMGN4, HNMT, HNRNPA0, HNRNPA1, HNRNPA1L2, HNRNPA2B1, HNRNPH1, HNRNPH3, HNRNPU, HOMER1, HOPX, HOXC6, HPS1, HSBP1, HSP90AA1, HSP90AB1, HSP90B1, HSPA1A, HSPA5, HSPA8, HSPB1, HSPB2, HSPB6, HSPD1, HSPE1, HSPG2, HSPH1, HTATIP2, HTRA1, IAH1, ID2, ID4, IDH2, IER3, IER5, IFI16, IFI27, IFI27L2, IFI6, IFITM1, IFITM2, IFITM3, IFNAR1, IFRD1, IFT43, IFT57, IGFBP3, IGFBP4, IGFBP7, IL32, IL6, ILK, INPP4B, INTS6, IQGAP1, IRF1, IRF2BP2, IRF2BPL, IRS2, ISCU, ISLR, ISOC2, ITGA1, ITGAV, ITIH5, ITM2B, JAG1, JMJD6, JMY, JOSD2, JUNB, JUND, KCNE4, KDELR1, KDM6B, KLF9, KLHL21, KMT2E, KPNA2, KRT1, KRT16, KRT17, KRT5, KRT6A, KRT6B, KRT6C, KRTDAP, KXD1, L1CAM, LAMB1, LAMC1, LAMP1, LAMTOR1, LAMTOR2, LAP3, LAPTM5, LASP1, LDHA, LGALS1, LGALS3, LGALS3BP, LGALS7B, LMAN1, LMAN2, LMCD1, LMO4, LOXL2, LPP, LRPAP1, LRRFIP2, LSM4, LSP1, LTAP1, LTBR, LUC7L3, LURAP1L, LY6E, MAFB, MAFF, MAFG, MAFK, MAN2B1, MANBAL, MAP1B, MAP1LC3B, MAP2K3, MAP3K7CL, MAP4, MAPKAPK2, MAT2A, MBNL1, MCL1, MDH2, MEA1, MEIS2, MEPCE, METTL26, MFGE8, MGP, MICOS10, MICOS13, MIDEAS, MIDN, MIEN1, MIF, MKNK2, MLF2, MLLT11, MMADHC, MOB4, MOCS1, MPG, MPV17, MRGPRF, MRPL20, MRPL27, MRPL3, MRPL32, MRPL34, MRPL36, MRPL37, MRPL41, MRPL43, MRPL54, MRPL57, MRPS15, MRPS21, MRPS34, MSC, MT-CO2, MT-CO3, MT-ND1, MT-ND2, MT-ND3, MT-ND4, MT-ND4L, MT-ND6, MT1A, MT1M, MT1X, MT2A, MTPN, MUCL1, MVP, MXI1, MYADM, MYC, MYDGF, MYH9, MYL12A, MYL12B, MYL6, MYL9, MYLIP, MYLK, MYO1E, MYOF, MZT2B, N4BP2L1, NAA20, NACA2, NAMPT, NAP1L1, NAPA, NAXE, NBEAL1, NBL1, NDUFA11, NDUFA13, NDUFA6, NDUFAB1, NDUFAF3, NDUFB1, NDUFB10, NDUFB11, NDUFB2, NDUFB3, NDUFB5, NDUFB6, NDUFB7, NDUFB8, NDUFB9, NDUFC2, NDUFS5, NDUFS6, NDUFS7, NDUFS8, NDUFV2, NES, NEU1, NEXN, NFE2L2, NFIL3, NFKBIA, NGRN, NHP2, NICOL1, NID1, NID2, NMB, NME1, NME2, NME4, NNMT, NOP10, NOP53, NOP56, NPC2, NPDC1, NPTX2, NR4A1, NR4A2, NR4A3, NT5C, NTRK2, NTRK3, NUCB1, NUCB2, NUDT4, NUTF2, NXF1, OAZ1, OLFML2B, OPA3, OST4, OSTC, OSTF1, OTUB1, OXA1L, P4HB, PABPC4, PALLD, PARK7, PARVA, PCBP1, PCBP2, PCF11, PCOLCE, PDAP1, PDCD5, PDCD6, PDGFA, PDGFRB, PDIA4, PDIA6, PDLIM1, PDLIM4, PDLIM5, PDLIM7, PEA15, PEBP1, PEF1, PEG10, PEMT, PFN1, PGAM1, PGAP1, PGLS, PHB2, PHPT1, PI3, PIGT, PIN1, PKM, PLAC9, PLAUR, PLD3, PLEC, PLEKHA3, PLEKHA4, PLOD1, PLP2, PLPP1, PLPP3, PLS3, PNKD, PNRC1, POLD4, POLDIP2, POLR2E, POLR2G, POLR2K, POMP, PPCS, PPDPF, PPIA, PPIB, PPIC, PPM1G, PPP1CA, PPP1CB, PPP1R14A, PPP1R15A, PPP1R15B, PPP2CA, PPP2R1A, PPP4C, PPP6C, PRDX2, PRDX3, PRDX4, PRDX5, PRELID1, PRKDC, PRMT9, PRR13, PRRX2, PRSS23, PSAP, PSMA1, PSMA2, PSMA5, PSMB1, PSMB10, PSMB2, PSMB3, PSMB6, PSMB8, PSMB9, PSMD7, PSMD8, PSME1, PSME2, PSMF1, PSMG2, PTMA, PTMS, PTOV1, PTP4A1, PTP4A2, PTPN1, PTPRC, PTRHD1, PXDN, PYCARD, RAB11A, RAB11B, RAB13, RAB1B, RAB21, RAB24, RAB2A, RAB31, RAB7A, RABAC1, RAC1, RAC2, RAD23A, RALY, RAMP1, RAP1B, RASL12, RBCK1, RBKS, RBM14, RBM3, RBM39, RBM7, RBM8A, RBMX, RBPMS, RBX1, RCN1, RCN3, REL, RER1, RGS1, RGS10, RGS2, RHOA, RHOB, RHOC, RNF130, RNF139, RNF152, RNF7, RPL10A, RPL13A, RPL17, RPL21, RPL23, RPL23A, RPL26, RPL27, RPL27A, RPL28, RPL3, RPL31, RPL34, RPL35, RPL35A, RPL36, RPL36A, RPL36AL, RPL37, RPL37A, RPL38, RPL39, RPL4, RPL41, RPL7, RPL7A, RPL9, RPLP0, RPLP2, RPN1, RPN2, RPS10, RPS11, RPS14, RPS15A, RPS17, RPS18, RPS19, RPS20, RPS21, RPS25, RPS27, RPS27A, RPS28, RPS29, RPS4X, RPS4Y1, RPS6, RRAD, RRAGA, RSRC2, RSRP1, RSU1, RTL8A, RTL8B, RTL8C, RTRAF, RYBP, S100A10, S100A11, S100A13, S100A16, S100A4, S100A6, S100A7, S100A8, S100A9, SAFB2, SAP18, SBSN, SCAND1, SCGB2A2, SCP2, SDC2, SDF4, SDHC, SEC13, SEC31A, SEC61B, SEC62, SELENOH, SELENOK, SELENOM, SELENOW, SEMA6D, SEPHS2, SERF2, SERPINB3, SERPINB4, SERPINE1, SERPINF1, SERPING1, SERTAD1, SET, SF3B5, SFPQ, SH3BGRL, SH3BGRL3, SHISA5, SIGIRR, SIGMAR1, SLC25A1, SLC25A3, SLC25A33, SLC25A37, SLC25A39, SLC2A3, SLC38A2, SLC3A2, SLC44A2, SLC66A3, SLC75A1, SLFN11, SLFN5, SMARCB1, SNRPC, SNRPD3, SNRPN, SNX17, SNX3, SNX6, SOCS3, SOD3, SON, SORBS3, SOX4, SPARC, SPCS1, SPRR2A, SPRY1, SPTBN1, SQSTM1, SRA1, SRI, SRP9, SRRM2, SRSF2, SRSF3, SRSF5, SRSF6, SRSF7, SSBP1, SSNA1, SSR3, SSR4, STAT1, STAT3, STEAP4, STMN1, SUCLG1, SUMO2, SUMO3, SUSD2, SYNGR2, SYTL2, TAF1D, TAGLN, TAGLN2, TALDO1, TAPBP, TBCB, TCEAL3, TCEAL4, TCEAL9, TCIM, TDO2, TES, TESC, TFPI, TGFB1I1, TGFBI, TGIF1, THAP2, THBS1, THRAP3, THY1, TIMM17A, TIMM23, TIMMDC1, TIMP1, TIMP3, TIPARP, TKT, TLE1, TLE4, TLE5, TLN1, TMBIM1, TMED10, TMED3, TMED9, TMEM109, TMEM119, TMEM147, TMEM14C, TMEM160, TMEM167A, TMEM176A, TMEM176B, TMEM179B, TMEM18, TMEM219, TMEM230, TMEM45A, TMEM50A, TMOD3, TMSB10, TMSB4X, TNC, TNFAIP3, TNFRSF11B, TNFRSF12A, TNIP1, TOB1, TOB2, TOMM22, TOMM7, TP53I11, TPGS1, TPGS2, TPI1, TPM1, TPM2, TPM3, TPM4, TRA2A, TRA2B, TRAF7, TRAPPC1, TRAPPC2L, TRIP10, TRPC6, TSC22D1, TSC22D2, TSPAN3, TSPO, TSPYL2, TUBB, TUBB2A, TUBB2B, TUBB4B, TUSC3, TWF1, TWF2, TWIST1, TXN, TXNDC17, TXNIP, TYMP, TYMS, UACA, UAP1, UBB, UBC, UBE2D2, UBE2I, UBE2L3, UBE2L6, UBE2S, UBL7, UBXN4, UFC1, UQCR10, UQCRB, UQCRC1, UQCRFS1, URM1, USP36, USP37, USP53, VAMP2, VAMP5, VAMP8, VASP, VAT1, VCAN, VCL, VDAC3, VEGFA, VGLL3, VIM, VKORC1, VPS28, VSIR, WASF2, WASL, WDR1, WDR45B, WDR83OS, WFDC1, WIPI1, WSB1, XBP1, YBX3, YIF1A, YIPF3, YTHDC1, YWHAB, YWHAG, YWHAH, YWHAZ, ZBTB16, ZBTB7A, ZFAND5, ZFHX3, ZFP36L2, ZNF141, ZNF331, ZNF385A, ZNF428, ZNF503, ZNF580, ZNF703, ZNF90, ZNHIT1, ZYX
Column: NIHMS1546021-supplement-SourceData_ExtDat_Fig1.xlsx-ED_Fig_1d_DEG_Pericyte_SM-Differentially_expressed_genes_DEGs_in_all_pericyte_and_smooth_muscle_cell_clusters_vs_HVs

Genes (41): ACTA2, AIF1, CD3D, CD3E, CENPF, COL17A1, COL1A1, COL1A2, CST3, DCN, DCT, FCER1G, H4C3, HLA-DPA1, HLA-DPB1, HLA-DQA1, HLA-DQB1, HLA-DRA, HLA-DRB1, HMGB2, KRT1, KRT10, KRT14, KRT15, KRT17, LGALS7, LUM, LYZ, MITF, MLANA, MT1X, PCLAF, PECAM1, PMEL, PTPRC, PTTG1, RGS5, S100A2, TK1, TPM2, TYRP1
Column: NIHMS1546021-supplement-SourceData_Fig1.xlsx-Fig_1c-Unnamed_0
Caption: of the genes that were upregulated in non-lymphocytes, including parenchymal cells, were directly targetable (**Source Data Fig. 1d**)

Genes (215): ACTB, AHCY, AKR1B10, ALDOA, ANAPC11, AP2S1, AQP3, ARF5, ARPC3, ATP5F1C, ATP5F1D, ATP5MC3, ATP5PF, ATP6V0C, AURKAIP1, BHLHE40, C12orf75, CALML3, CALML5, CARHSP1, CCDC124, CCL20, CD24, CD74, CD82, CDC42EP1, CDH3, CHCHD10, CKAP4, CLCA2, CLTB, CNFN, CNN2, COMTD1, COX5A, COX5B, COX6A1, COX6B1, COX8A, CRABP2, CST3, CSTB, CTSB, CTSC, CTSD, CTSL, CYC1, DAZAP2, DBI, DDIT4, DSC2, EIF3K, EIF4EBP1, EIF5A, ELOVL1, EMD, ENO1, FABP5, FGFBP1, FOS, FXYD5, GABARAP, GADD45B, GADD45GIP1, GAPDH, GJB2, GJB6, GNA15, GNB2, GNG5, GPI, GPR15LG, GPX1, GRN, GSTM1, GSTP1, H2AJ, HBEGF, HILPDA, HMGN2, ID1, IFI27, IFI6, IFITM1, IFITM3, IGFBP3, IGFL1, IL1RN, IVL, JUP, KDELR1, KLK10, KRT14, KRT16, KRT17, KRT5, KRT6A, KRT6B, KRT6C, KRTDAP, LAD1, LGALS7B, LTBR, LTF, LY6D, MACROH2A1, MDH2, MID1IP1, MIF, MRPL20, MRPL41, MRPL57, MRPS12, MRPS15, MT-ATP8, MT-CO2, MT-CYB, MT-ND4L, MT-ND5, MT-ND6, MX1, MYH9, NAPA, NDUFB9, NDUFS7, NDUFS8, NFKBIZ, NHP2, NME2, NUTF2, P4HB, PALLD, PCBP1, PCBP2, PDZK1IP1, PFN1, PGAM1, PHB2, PHLDA2, PI3, PKM, POLR2E, PPDPF, PPIA, PPIB, PPP1CA, PPP4C, PSMB6, PSME2, PYCARD, RAB1B, RAB25, RAB38, RAN, RANBP1, RHCG, RHOA, RRM2, S100A10, S100A11, S100A16, S100A2, S100A6, S100A7, S100A7A, S100A8, S100A9, SBSN, SDC1, SELENOW, SERF2, SERPINB1, SERPINB13, SERPINB3, SERPINB4, SH3BGRL3, SLC25A5, SLPI, SNRPC, SNRPD3, SPINK5, SPRR1A, SPRR1B, SPRR2A, SPRR2D, SPRR2E, SSR4, STAT1, SUB1, SULT2B1, SYNGR2, TAGLN2, TCN1, TIMM13, TKT, TMEM45A, TMSB10, TPI1, TPM3, TPM4, TRIM29, TSPO, TUBB6, TXNDC17, TYMP, UBE2C, UBE2L6, UQCR10, UQCRC1, VDAC1, YWHAB, YWHAZ, ZFP36, ZNF385A, ZYX
Column: NIHMS1546021-supplement-SourceData_Fig1.xlsx-Fig_1d_b-DEG_list_for_nDEG_mapping_shown_in_Fig1d
Caption: of the genes that were upregulated in non-lymphocytes, including parenchymal cells, were directly targetable (**Source Data Fig. 1d**)

Genes (158): ADIRF, ADRB2, AMD1, APOD, APOE, ARID5B, ARL4A, ARL6IP1, ATF4, ATP5PO, BAZ1A, BTG1, C11orf96, C19orf33, CALM2, CAV1, CCDC186, CCL2, CCL27, CCN1, CCND1, CCNL1, CD63, CEBPB, CFD, CIRBP, CKS2, CLEC2B, CLK1, CRIP1, CSNK2B, DCD, DCN, DDX5, DEFB1, DNAJA1, DONSON, DST, EIF3E, EIF4A1, EIF4A2, EIF5, EMP1, ERRFI1, FBXW7, FTH1, FTL, GADD45A, GPNMB, HBP1, HERPUD1, HES1, HEXIM1, HNRNPA1L2, HNRNPH1, HNRNPH3, HSP90AA1, HSPA2, HSPA5, ID2, IFRD1, IGFBP7, INTS6, KRT1, KRT10, KRT2, LGALS1, LGALS3, LGALS7, LMO4, LUC7L3, MAP1LC3B, MGST3, MT-ND2, MT-ND3, MT-ND4, MT1X, MYC, MYLIP, MZT2B, NACA2, NBEAL1, NBL1, NDUFA11, NDUFA13, NDUFB8, NDUFC2, NOP53, NUPR1, OAZ2, OSER1, PIP, PSMA1, PSMA2, RBM39, REL, RHOC, RORA, RPL10A, RPL13A, RPL17, RPL21, RPL23, RPL23A, RPL26, RPL27, RPL27A, RPL3, RPL31, RPL34, RPL35, RPL35A, RPL36, RPL36A, RPL37, RPL37A, RPL38, RPL39, RPL41, RPL7, RPL9, RPLP1, RPLP2, RPS10, RPS11, RPS15A, RPS17, RPS18, RPS19, RPS20, RPS27, RPS28, RPS29, RPS4X, RPS6, RSRP1, S100A4, SCGB2A2, SELENOP, SLC38A2, SLC3A2, SOD1, SON, SQSTM1, TAF7, TLE4, TMSB4X, TNFRSF18, TOB2, TOMM7, TOR1AIP2, TRA2B, TSC22D1, TUBA1A, UBB, VIM, ZNF703, ZNF90
Column: NIHMS1546021-supplement-SourceData_Fig1.xlsx-Fig_1d_b-Unnamed_1
Caption: of the genes that were upregulated in non-lymphocytes, including parenchymal cells, were directly targetable (**Source Data Fig. 1d**)

Genes (274): A2M, ACTA2, ACTB, ACTG1, ACTG2, ADAMTS2, ANAPC11, ANXA2, ANXA6, AP2S1, APOE, APRT, ARF5, ARHGDIB, ARPC2, ARPC3, ARPC5, ATP5F1D, ATP5MC2, ATP5MC3, ATP5PB, ATP6V0C, BANF1, BBLN, BGN, BRK1, C1QTNF1, C1S, CA4, CALD1, CAP1, CAPZB, CAV1, CAVIN3, CCDC102B, CCL19, CCN2, CD151, CD248, CD82, CD99, CDH13, CFL1, CHCHD10, CLEC3B, CNN2, COL12A1, COL14A1, COL1A1, COL1A2, COL3A1, COL4A1, COL4A2, COL5A2, COL6A1, COL6A2, COL6A3, COTL1, COX4I2, COX5B, COX6A1, COX6B1, COX8A, COXFA4, COXFA4L2, CRABP2, CRIP2, CRTAP, CSRP1, CST3, CSTB, CTSA, CTSB, CTSC, CTSD, CTSK, CXCL12, CYB5R3, CYBA, DAD1, DAZAP2, DNAJC15, DSP, DSTN, DYNLRB1, DYNLT1, EDNRA, EGFL6, EHD2, ELOVL1, EMP3, EPHX1, FABP5, FAT1, FHL1, FLNA, FLOT1, FMO3, FN1, FXYD5, GABARAP, GAPDH, GBP1, GGT5, GJB2, GMFG, GNB2, GNG5, GPX1, GPX3, GRINA, GRN, GSN, GSTP1, GUK1, H2AJ, HCFC1R1, HIGD2A, HLA-A, HLA-B, HLA-C, HMGN2, HMGN3, HSPB6, HTRA1, IFI27, IFI6, IFITM1, IFITM3, IGFBP7, IL32, ILK, KDELR1, KRT16, KRT17, KRT5, KRT6A, KRTDAP, L1CAM, LGALS1, LGALS3BP, LGALS7B, LMCD1, LOXL2, LPP, LY6D, LY6E, MDH2, MFGE8, MGP, MIF, MLF2, MRGPRF, MT-ATP8, MT-CO2, MT-ND4L, MT-ND5, MT-ND6, MYH11, MYH9, MYL12A, MYL12B, MYL6, MYL9, NDUFA6, NDUFAF3, NDUFB9, NDUFS8, NDUFV2, NGRN, NME2, NME4, NNMT, NUCB1, OLFML2B, OSTC, P4HB, PALLD, PARK7, PCBP1, PCBP2, PCOLCE, PDLIM1, PFN1, PGAM1, PGLS, PKM, PLAC9, PLP2, PLPP1, POLD4, POMP, PPDPF, PPIA, PPIB, PPP1CA, PPP1R14A, PPP2R1A, PRDX3, PRSS23, PSMB9, PSMG2, PTMS, RAB13, RAB1B, RABAC1, RALY, RAMP1, RAP1B, RBM3, RHOA, RHOB, RPL28, RPLP0, RPS4Y1, RSU1, RTL8C, S100A10, S100A11, S100A7, S100A8, S100A9, SDHC, SEC61B, SELENOH, SELENOM, SELENOW, SERF2, SERPINB4, SERPINE1, SERPINF1, SERPING1, SH3BGRL, SH3BGRL3, SHISA5, SNRPC, SNX6, SOD3, SORBS3, SPARC, SSR4, STAT1, STEAP4, SUSD2, TAGLN, TAGLN2, TAPBP, TGFB1I1, THBS1, THY1, TIMP1, TIMP3, TMEM119, TMEM176A, TMSB10, TNC, TNFRSF11B, TPM1, TPM2, TPM4, TRAPPC1, TSPAN3, TSPO, UQCR10, UQCRC1, VAMP5, VIM, VPS28, WDR1, WDR83OS, WFDC1, YWHAB, YWHAH, ZYX
Column: NIHMS1546021-supplement-SourceData_Fig1.xlsx-Fig_1d_b-Unnamed_2
Caption: of the genes that were upregulated in non-lymphocytes, including parenchymal cells, were directly targetable (**Source Data Fig. 1d**)

Genes (219): ADAMTS1, ADIRF, ADM, AMD1, ARID5A, ARID5B, ARL6IP1, ARRDC3, ATF4, ATP1A1, ATP1B3, ATP5PO, AVPR1A, AXL, BAZ1A, BCAR1, BIRC3, BRD2, BTG1, BTG2, C11orf96, CCL2, CCNL1, CD44, CDKN1A, CEBPB, CEBPD, CHD1, CKS2, CLK1, CPE, CREM, CRIP1, CRISPLD2, CSNK2B, CSRNP1, CYCS, CYGB, CYP26B1, DCD, DDIT3, DDIT4, DDX3X, DDX5, DNAJA1, DNAJB1, DONSON, EDNRB, EHD1, EIF1, EIF1AX, EIF3J, EIF4A1, EIF4A2, EIF4A3, EIF5, EMX2, ERF, FADS3, FAM89B, FKBP4, FOSB, FOXO3, FTL, GADD45A, GADD45B, GADD45G, GEM, GLA, GLUL, GNL3, GPBP1, H2AZ1, HAS2, HERPUD1, HES1, HES4, HES7, HEXIM1, HNRNPH1, HNRNPH3, HSP90AA1, HSP90AB1, HSPA1A, HSPA1B, HSPA5, HSPA8, HSPB1, HSPD1, HSPE1, HSPH1, ICAM1, ID1, ID2, ID4, IER5, IFI16, IFRD1, IL6, INTS6, IRF1, IRF2BP2, ISG15, JMJD6, JUNB, KDM6B, KLHL21, KPNA2, LDHA, MAFF, MAP2K3, MAT2A, MCL1, MIDN, MT-ND2, MT-ND3, MT-ND4, MT1A, MT2A, MYC, MYLIP, NAMPT, NBEAL1, NBL1, NDUFB8, NFE2L2, NOP53, NOP56, NR4A1, NR4A2, NR4A3, NUDT4, OAZ1, PDGFA, PLAUR, PLIN2, PLPP3, PNRC1, PPP1R10, PPP1R15A, PPP1R15B, PSMA2, PTMA, RBM39, REL, RGS16, RGS2, RPL13A, RPL17, RPL21, RPL23, RPL23A, RPL26, RPL27, RPL27A, RPL3, RPL31, RPL34, RPL35, RPL35A, RPL36A, RPL37, RPL37A, RPL38, RPL39, RPL41, RPL7, RPLP2, RPS10, RPS11, RPS17, RPS18, RPS20, RPS27, RPS28, RPS29, RRAD, RSRP1, SELENOK, SERTAD1, SFPQ, SLC2A3, SLC38A2, SLC3A2, SOCS3, SON, SOX4, SPRY1, SQSTM1, SRSF2, SRSF3, SRSF7, STAT3, TCIM, TGFBI, TGIF1, TMEM100, TNFAIP2, TOB1, TOB2, TRA2B, TSC22D1, TUBB2A, TUBB2B, TUBB4B, TXN, UAP1, UBB, UBC, UBE2S, VEGFA, VMP1, XBP1, YBX3, ZFP36L2, ZNF331, ZNF503, ZNF703, ZNF90
Column: NIHMS1546021-supplement-SourceData_Fig1.xlsx-Fig_1d_b-Unnamed_3
Caption: of the genes that were upregulated in non-lymphocytes, including parenchymal cells, were directly targetable (**Source Data Fig. 1d**)

Genes (224): ACTB, ACTN1, ALDOA, ANAPC11, AP2S1, APRT, ARF5, ARPC3, ASS1, ATP5F1C, ATP5F1D, ATP5MC2, ATP5MC3, ATP6V0C, BCL3, C12orf75, C1QBP, CALML3, CCL20, CD24, CD74, CD82, CDC42EP1, CDH3, CHCHD10, CKAP4, CLCA2, CNIH1, CNN2, COMTD1, COX4I1, COX5A, COX5B, COX6A1, COX8A, CRABP2, CRIP2, CRTAP, CST3, CSTB, CTSB, CTSD, CYC1, DAZAP2, DBI, DDIT4, DYNLT1, EHF, ENO1, FABP5, FGFBP1, FOS, FSCN1, FXYD5, GABARAP, GADD45B, GADD45GIP1, GAPDH, GJB2, GJB6, GLUL, GNB2, GNG5, GOT2, GPI, GPX1, GRN, GSTM1, GSTP1, H1-4, H2AX, HBEGF, HILPDA, HLA-A, HLA-B, HLA-C, HMGN2, ID1, IER2, IER3, IFI27, IFI6, IFITM1, IFITM3, IGFBP3, IL19, IL1R2, IL1RN, IL20, IL33, IMPA2, ITGB4, JUP, KDELR1, KLK10, KRT16, KRT17, KRT5, KRT6A, KRT6B, LAD1, LGALS3BP, LGALS7B, LSM7, LTBR, LTF, LY6D, LY6E, MIF, MLF2, MT-ATP8, MT-CO2, MT-ND4L, MT-ND5, MT-ND6, MT1E, MT1G, MT2A, MX1, MYH9, MYO1B, MYO1E, NCOA7, NDUFAB1, NDUFB9, NDUFS7, NDUFS8, NFKBIZ, NHP2, NME2, NSG1, NUTF2, ODC1, OTUB1, P4HB, PALLD, PCBP1, PCBP2, PDZK1IP1, PFN1, PGAM1, PGLS, PHB2, PHGDH, PHLDA1, PHLDA2, PKM, PLAU, PLEC, PLP2, PML, PPDPF, PPIA, PPIB, PPP1CA, PSMB10, PSMB6, PSMB8, PSMB9, PSME1, PSME2, PYCARD, R3HDM4, RAB1B, RAB38, RANBP1, RBM3, RHOA, RHOB, RPL28, RPS4Y1, RRM2, S100A10, S100A11, S100A16, S100A2, S100A6, S100A7, S100A8, S100A9, SCAND1, SDC1, SELENOH, SELENOW, SERF2, SERPINB1, SERPINB3, SERPINB4, SH3BGRL3, SHISA5, SLC25A5, SLC2A1, SNRPC, SNRPD3, SOCS1, SOD2, SPRR2A, STAT1, SYNGR2, TAGLN2, TKT, TNF, TNFSF10, TNS4, TP63, TPI1, TPM3, TPM4, TSPO, TUBB6, TXNDC17, TYMP, TYMS, UBE2C, UBE2L6, UQCR10, UQCRC1, UQCRFS1, VDAC1, YWHAB, YWHAZ, ZFP36, ZNF385A, ZYX
Column: NIHMS1546021-supplement-SourceData_Fig1.xlsx-Fig_1d_b-Unnamed_4
Caption: of the genes that were upregulated in non-lymphocytes, including parenchymal cells, were directly targetable (**Source Data Fig. 1d**)

Genes (167): ACTA2, ADIRF, ADRB2, AMD1, APOD, APOE, AREG, ARF6, ARID5B, ARL4A, ARL6IP1, ATF4, ATP5PO, BAZ1A, BDKRB1, BTG1, C11orf96, C19orf33, CALM2, CCDC186, CCL27, CCN1, CCNL1, CD63, CEBPB, CFD, CIRBP, CKS2, CLK1, COL6A2, CRIP1, CRYAB, CSNK2B, DAAM1, DCD, DCN, DDX3X, DDX5, DMKN, DNAJA1, DNAJB9, DONSON, DST, EIF1, EIF1AX, EIF3J, EIF4A1, EIF4A2, EIF4A3, EIF5, EMP1, ERF, ERRFI1, FBXW7, FGFR3, GADD45A, GEM, GNAI1, GPBP1, GPNMB, HBP1, HERPUD1, HES1, HEXIM1, HLA-DRA, HNRNPA1L2, HNRNPH1, HNRNPH3, HSP90AA1, HSPA2, HSPA5, ID4, IFRD1, IGFBP5, IGFBP7, INTS6, ITGB1, KLF4, KPNA2, KRT1, KRT10, KRT15, LGALS1, LGALS3, LGALS7, MAFF, MAP1LC3B, MT-ND2, MT-ND3, MT-ND4, MT1X, MYC, MYLIP, NBEAL1, NDUFB8, NDUFC2, NEDD4L, NOP53, OAZ2, OSER1, POSTN, PSMA1, PSMA2, RBM39, RHOC, RND3, RORA, RPL13A, RPL17, RPL21, RPL23, RPL26, RPL27, RPL27A, RPL31, RPL34, RPL35, RPL35A, RPL36, RPL36A, RPL37, RPL37A, RPL38, RPL39, RPL41, RPL7, RPL9, RPLP2, RPS10, RPS11, RPS17, RPS18, RPS20, RPS27, RPS29, S100A4, SAP18, SBDS, SCGB2A2, SEC62, SELENOK, SERPINB2, SERPINB7, SKP1, SLC38A2, SON, SQSTM1, TAGLN, TENT5B, TGFBI, TIPARP, TLE4, TMSB4X, TNFRSF18, TOB1, TOB2, TOMM7, TOR1AIP2, TPM2, TRA2B, TSC22D1, TUBA1A, TUBB2A, UBB, UBC, VIM, ZNF90
Column: NIHMS1546021-supplement-SourceData_Fig1.xlsx-Fig_1d_b-Unnamed_5
Caption: of the genes that were upregulated in non-lymphocytes, including parenchymal cells, were directly targetable (**Source Data Fig. 1d**)

Paper: PMC7105105 (part 2 of 4)
